Gene lists read by software from the paper's tables and supplementary files (Rummagene). Names were converted to human gene symbols, whatever the organism studied; row order is not kept.

Genes (267): ABCA1, ABO, ACOXL, ACP2, ADAMTS18, ADAMTS8, AFAP1, AGBL2, AKR1A1, ALCAM, ANGPT1, ANGPT2, ANGPTL2, ANKH, ANTXR1, AP1B1, APP, AREL1, ARHGEF12, ARHGEF3, ARL17B, ARL2, ATXN2, BCAS3, BICC1, C14orf39, C22orf23, C22orf31, CACNA2D1, CADM1, CADM2, CALD1, CAMP, CAPN1, CATSPERB, CAV1, CAV2, CCDC91, CCL24, CDC7, CDH11, CDKN2A, CDKN2B, CELF2, CHEK2, CHRDL1, CISD1, CLIC5, COL11A1, COL4A1, COL4A3, COL5A2, COL8A2, COMMD6, CREB5, CRHR1, CSF2RB, CTTNBP2, CYP26A1, DDB2, DDIT4L, DDR2, DGKG, DHRS7, DNAH6, DYNLT1, ECHDC3, EFEMP1, EFEMP2, EFHC2, EGLN3, EMID1, ETS1, EWSR1, EXOC2, EYA2, FAM13A, FAM89B, FBXO32, FERMT2, FGF9, FHL3, FIBP, FKTN, FLNB, FMNL2, FNDC3B, FOSL1, FOXC1, FOXP1, GABPA, GALR3, GARNL3, GAS7, GCAT, GJA1, GLIS1, GLP2R, GMDS, GNL2, GNPNAT1, GPR88, GTF2E2, H1-0, HMGA2, HSF2, IL6ST, INTU, IQGAP1, ITGB3, JOSD1, KCNJ1, KCTD20, KLF5, KREMEN1, LAMB2, LAMTOR3, LGALS1, LHPP, LMO7, LMX1B, LOXL1, LPP, LRP4, LRRC37A, LRRC37A2, LTBP2, LTBP3, LYPLAL1, MADD, MAP3K5, MAPKAP1, MAPT, MCM3, MCPH1, ME3, MEAF6, MECOM, MEIS1, MET, MICAL3, MICALL1, MNS1, MOV10, MVB12B, MXRA5, MYLK4, MYOC, MYOF, NAA38, NEFH, NEO1, NF2, NIPSNAP3A, NME6, NPC2, NPEPPS, NPTN, NR1H3, NUDT7, NUP160, OVOL2, OXSM, PACSIN3, PAQR8, PCLO, PDE7B, PICK1, PITX2, PKHD1, PKN2, PLCB3, PLCE1, PLEKHA7, PLEKHS1, PNPT1, POU6F2, PPIL1, PPM1A, PRKAG2, PRKCE, PRSS23, PSMB8, PSMB9, PSMC3, PSMG1, PTHLH, PXT1, RALGPS1, RAPSN, RARB, RBPMS, RELA, RELN, RERE, RHOC, RIC8B, RNF26, RNPC3, RORA, RPE65, RSPO1, RSPO2, SALL1, SCFD2, SEC62, SEMA3A, SEMA3C, SEMA3E, SH3TC1, SIX1, SLC2A12, SLC2A8, SLC35D3, SLC44A1, SLC6A15, SLCO3A1, SMAD6, SMG6, SNX15, SPI1, SPINK8, SPRED2, SPTSSA, SRSF3, STAM2, STOML1, STOX2, SV2B, SVEP1, SYNE3, SYTL2, TAP1, TCF12, TES, TFAM, TFAP2B, TFEC, TGFB3, TGFBR3, THRB, THSD7A, TMCO1, TMEM106B, TMEM135, TMEM181, TMTC2, TRAPPC3, TRIB2, TRIM31, TRIOBP, TSC22D2, TSR1, TTLL5, TXNRD2, VARS2, VCAM1, VEGFB, VPS13C, WLS, WNT3, WNT9B, YAP1, ZMAT5, ZNF408, ZNF589, ZNF638
Column: 41392_2025_2438_MOESM2_ESM.xlsx-Supplementary_Table_7-Unnamed_1

Genes (21): ARHGEF10, ASPDH, BICDL2, CPN2, DYRK3, EBF3, EGR4, EMX1, GFAP, HES5, LTK, MASP2, NXPH3, RIMKLB, RPS26, SAMSN1, SLC34A3, SLC6A7, TACR3, TGM5, XKR9
Column: 41392_2025_2438_MOESM2_ESM.xlsx-Supplementary_Table_8-Unnamed_2

Paper: PMC12511369
